Paper: PMC11164988
Source: Rummagene, which extracts columns of genes from supplementary tables. Genes are given as human symbols even where the study used another organism, and not in the table's order.

Column: 41523_2024_656_MOESM1_ESM.pdf-3-Unnamed_0
Genes (27): AOX1, ATP6V1F, BRIP1, BUB1, CAT, CCNA2, CDC20, CENPA, DTL, FASN, GCLC, KPNA2, KYNU, MKI67, MYBL2, NQO1, PDK4, PGD, PRIM2, RRM1, RRM2, SCD, SLC3A2, SQSTM1, SREBF1, TPX2, UBE2C

Column: 41523_2024_656_MOESM1_ESM.pdf-4-SLC7A11
Genes (19): CA9, CCNB2, CPT1A, EEA1, EXO1, GPX4, HADH, IDH2, NCAPH, NDUFA12, PCLAF, PGM2, TF, TK2, TKT, TYMS, UPP1, XRCC2, ZNF91

Column: 41523_2024_656_MOESM1_ESM.pdf-5-MDA-MB-231-BR_TVB-2640_vs_DMSO
Genes (27): BRIP1, CA9, CYP1B1, DCK, FASN, GAPDH, GUSB, IMPDH2, KYNU, LAMB1, LDHB, LTA4H, NPM1, NQO1, PDK4, PEBP1, PTGES, PTGS2, RRM2, SCD, SLC3A2, SLC7A11, SOD2, SQSTM1, SREBF1, TXNRD1, UPP1

Column: 41523_2024_656_MOESM1_ESM.pdf-6-VEGFA
Genes (32): ACAA2, ACAT1, BUB1, CAT, CCNB2, COPS6, CTSD, ECHS1, FABP5, FBP1, GLUD1, GLUL, GMPR2, GTSE1, HADH, HPRT1, IL6, MSH2, NCAPH, NDUFA12, NFE2L2, NME2, PDK1, PGK1, PRIM1, PSAT1, RRM1, SLC1A5, SLC7A5, TLR4, TYMS, UBE2C

Column: 41523_2024_656_MOESM1_ESM.pdf-7-ADK
Genes (37): AFMID, ALDOA, ATF4, BUB1B, CA12, CCNA2, CD63, CLOCK, CMKLR1, COX5A, COX6B1, CPS1, CS, ENO1, EPC1, ERN1, GNG12, GZMA, HK2, ITGB5, KIF2C, LAMA4, LEPR, MYC, NDUFB4, PGM2, PRPS1, RICTOR, RPIA, SOD3, SOS2, TK1, TK2, TKT, TLR10, UBE2T, YWHAZ

Column: 41523_2024_656_MOESM1_ESM.pdf-8-PRKAA2
Genes (10): ATG101, CD274, CDC20, CHMP2A, FH, FNIP1, NDUFA2, PDK3, TBK1, THBS1

Column: 41523_2024_656_MOESM1_ESM.pdf-9-MDA-MB-231_TVB-2640_vs_DMSO
Genes (17): ACAA2, ACAT2, CPT1A, CYP1B1, FASN, IDH1, MYBL2, NCOA2, NQO1, PDK4, SCD, SLC25A1, SREBF1, SREBF2, TFRC, TIMELESS, TKT

Column: 41523_2024_656_MOESM1_ESM.pdf-10-PDO-BC25_TVB-2640_vs_DMSO
Genes (6): ATP6V1F, FASN, KMT2E, RRM1, SCD, THBS2

Column: 41523_2024_656_MOESM1_ESM.pdf-11-PDO-BC25-2_TVB-2640_vs_DMSO
Genes (21): CCL5, CCNA2, FANCD2, FNIP2, GBA1, GLRX, HEXB, HLA-A, HMOX1, MGST3, MKI67, MYBL2, NEU1, PSAT1, RRM2, SCD, SEC13, SREBF1, TALDO1, THBS1, TXN

Column: 41523_2024_656_MOESM1_ESM.pdf-12-Combined_DE_Analysis_TVB-3166_vs_DMSO
Genes (23): AOX1, ATP6V1F, CAT, CDC20, CTSL, CYP1B1, EGFR, FASN, HMOX1, IDH2, NQO1, PDK4, PTGES, RRM1, RRM2, SEC13, SLC3A2, SLC7A11, SQSTM1, SREBF1, TPX2, TYMS, UPP1

Column: 41523_2024_656_MOESM1_ESM.pdf-13-KPNA2
Genes (18): ACACA, BRIP1, BUB1, CA9, CCNB2, CENPA, DTL, GTSE1, HADH, KYNU, PGM2, PRIM2, RAD51, SHMT2, SLC1A5, TK1, UBE2C, ZNF85

Column: 41523_2024_656_MOESM1_ESM.pdf-14-MDA-MB-231-BR_TVB-3166_vs_DMSO
Genes (23): CA9, CMKLR1, CYP1B1, FASN, GAPDH, IMPDH2, KYNU, LAMA4, LAMB1, NPM1, NQO1, PGK1, PTGES, PTGS2, RAD51AP1, RRM2, SCD, SLC3A2, SLC7A11, SOD2, SREBF1, TXNRD1, UPP1

Column: 41523_2024_656_MOESM1_ESM.pdf-15-SQSTM1
Genes (30): BRIP1, CA12, CAT, CD63, CTSD, GLUL, GUSB, GZMA, HMOX1, LDHB, LTA4H, MSH2, NCAPH, NFE2L2, PDK1, PDK4, PEBP1, PGM2, PRIM1, PSAT1, RICTOR, RRM1, SLC1A5, SLC7A5, THBS1, TKT, TLR4, TPR, TYMS, UBE2C

Column: 41523_2024_656_MOESM1_ESM.pdf-16-GLUD1
Genes (29): ACAA2, ACAT1, ALDOA, AOX1, ATF4, BUB1B, CBR4, CPS1, DCK, EHHADH, ENO1, ERN1, GPI, GTSE1, HACD2, HADH, HK2, HPRT1, IDH2, IL6, KIF2C, PFKL, RAD51, SHMT2, SMAD3, SOD3, TK1, TP53, VEGFA

Column: 41523_2024_656_MOESM1_ESM.pdf-17-PDK3
Genes (28): ACAT2, AFMID, BCL2A1, BUB1, CCNB2, CD274, CDC20, COPS6, CYP1A1, DTL, GCLC, GMPR, GMPR2, H6PD, HEXA, ITGB1, KYAT3, NDUFB4, NME2, NT5E, PRKAG2, PRPS1, SOS2, TBK1, TK2, TPX2, YWHAZ, ZNF675

Column: 41523_2024_656_MOESM1_ESM.pdf-18-MDA-MB-231_TVB-3166_vs_DMSO
Genes (23): ACAT2, CD276, CPT1A, CYP1B1, FASN, GBA1, GLUL, IDH1, MAP2K3, MYBL1, NCOA2, NQO1, PDK4, PDP1, PIK3CD, PTGS2, SLC25A1, SREBF1, SREBF2, STAT3, TALDO1, TFRC, TYMS

Column: 41523_2024_656_MOESM1_ESM.pdf-19-GLUD1
Genes (10): ACAA2, AOX1, CD63, CDCA5, COX8A, HEXA, HIF1A, SCD, SLC16A3, SMAD2

Column: 41523_2024_656_MOESM1_ESM.pdf-20-PDO-BC25_TVB-3166_vs_DMSO
Genes (6): CTSS, EFNA4, MLST8, PRKAG1, THBS2, UPP1

Column: 41523_2024_656_MOESM1_ESM.pdf-21-PDO-BC25-2_TVB-3166_vs_DMSO
Genes (23): ATP6V1F, CCNA2, CCNB2, CENPA, CHMP2A, CMKLR1, FNIP2, GBA1, GLRX, HLA-C, HMOX1, ITGA11, KPNA2, LY96, MKI67, MYBL2, PLK1, PSAT1, RRM2, SEC13, SQSTM1, STAM2, THBS1

Column: 41523_2024_656_MOESM1_ESM.pdf-22-CDCA8
Genes (30): ATF4, CD68, CDC20, CTSL, CYP1B1, FANCD2, HEXA, HJURP, HK2, HLA-A, LAMTOR5, MAT2A, MYC, NEU1, NFE2L2, PHGDH, PRKAA1, PYCR1, RAD51, RRAGC, RUNX1, RUNX2, SLC1A5, SLC25A1, SLC3A2, SLC7A5, SOD2, TFAM, UBE2T, VEGFA

Column: 41523_2024_656_MOESM1_ESM.pdf-23-TYMS
Genes (21): ASNS, BUB1B, CA9, CCL5, COX4I1, COX5A, COX6A1, EGFR, ERN1, GAPDH, GTSE1, HEXB, HK1, MCAT, NPM1, PDCD1LG2, PGK1, PTGES, SMAD3, TALDO1, XRCC2

Column: 41523_2024_656_MOESM1_ESM.pdf-24-Gene
Genes (14): ACACA, AOX1, ATP6V1F, CA9, CDC20, FASN, IDH2, NQO1, PGM2, PTGES, SCD, SLC7A11, SREBF1, TK2

Column: 41523_2024_656_MOESM1_ESM.pdf-25-Gene
Genes (23): CA9, CD63, CYP1B1, FASN, FBP1, GAPDH, KYNU, LAMA4, LAMB1, NQO1, PSAT1, PTGES, PTGS2, RICTOR, SCD, SLC3A2, SLC7A11, SOD2, SQSTM1, SREBF1, TLR4, TXNRD1, UPP1

Column: 41523_2024_656_MOESM1_ESM.pdf-26-RRM2
Genes (36): ACAA2, ASL, ASNS, ATF4, ATG101, BUB1, BUB1B, CA12, CD274, CMKLR1, DTL, ENO1, GTSE1, HACD2, IDH3A, IMPDH2, LTA4H, NCAPH, NFE2L2, NPM1, PDK4, PEBP1, PGK1, PGM2, PPM1A, PRIM1, RAD51AP1, RRM1, SHMT2, SLC1A5, SLC7A5, SOS2, TBK1, TK1, UBE2C, VEGFA

Column: 41523_2024_656_MOESM1_ESM.pdf-27-CAT
Genes (30): ALDOA, AOX1, BRIP1, CLSPN, COX14, CTSD, DCK, ECHS1, ERN1, FNIP1, GLUL, HADH, HK2, HLA-C, IDH2, IL6, KIF2C, NDUFB1, PDK1, PRKAA2, PRKAG2, PSMC1, PTK2, RB1CC1, SOD3, TALDO1, TLR10, TP53, TPR, TYMS

Column: 41523_2024_656_MOESM1_ESM.pdf-28-CDC20
Genes (19): ATP6V1F, EPC1, FANCA, GLUD1, GMPR2, GMPS, GPI, GUSB, GZMA, H6PD, ITCH, LDHB, NDUFS8, PDK3, RRAGC, SERINC5, THBS1, TK2, TRAF1

Column: 41523_2024_656_MOESM1_ESM.pdf-29-Gene
Genes (23): ACAT2, ACOX1, COX8A, CPT1A, CTSD, CYP1B1, FASN, GBA1, GLUD1, GLUL, HIF1A, IDH1, NCOA2, NQO1, PDK4, PDP1, PTGS2, SCD, SLC25A1, SREBF2, STAT3, TALDO1, TECR

Column: 41523_2024_656_MOESM1_ESM.pdf-30-PIK3CD
Genes (6): GABARAP, HEXA, INSR, MAP2K3, MAT2A, SREBF1

Column: 41523_2024_656_MOESM1_ESM.pdf-32-Gene
Genes (7): FNIP2, GBA1, GLRX, HMOX1, PRKAA1, PSAT1, SLC7A5
